Paper: PMC7851637
Gene lists read by software from the paper's tables and supplementary files (Rummagene). Names were converted to human gene symbols, whatever the organism studied; row order is not kept.

Column: 10557_2021_Article_7149.nxml--Gene
Caption: published recommendations [5]. Of the assessed drugs, pharmacogenomic therapeutic recommendations are currently available for **1**  Cardiovascular drug-gene pairs with actionable therapeutic recommendations in a pharmacogenomics guidelineDPWGVKORC1SLCO1B1CYP2C19RARGCYP2D6✓
Genes (5): SLCO1B1, RARG, CYP2C19, VKORC1, CYP2D6
